Paper: PMC8524858
Gene lists read by software from the paper's tables and supplementary files (Rummagene). Names were converted to human gene symbols, whatever the organism studied; row order is not kept.

Column: 12931_2021_1863_MOESM1_ESM.docx-1-Gene
Caption: Additional details for the methods described below are provided in an Additional file **1**  Additional file 1. Materials and methods. Additional references. Fig. S1. (A) Viability of sentinel slices from lung tissue explants on Day 7. (B) Effect of PLN-74809 on Smad2 phosphorylation. (C) Dose titration of PLN-74809 on COL1A1 expression. Fig. S2. Dose titration of PLN-74809 on Col1a1 expression in PCLSs prepared from bleomycin-challenged mouse lung. Fig. S3. Antifibrotic effects of dual αvβ6/αvβ1 inhibition in the bleomycin mouse model. (A) Total lung hydroxyproline content and (B) 2H incorporation into lung hydroxyproline in sham-challenged mice and bleomycin-challenged mice treated with vehicle or PLN-74809. Fig. S4. Concentration required to decrease Col1a1 expression by 50% in PCLSs from acute bleomycin-challenged mouse lung. Table S1. Donor history for human lung samples. Table S2. Custom fibrosis gene panel. Table S3. TaqMan primers/probes
Genes (15): MMP1, RPLP0, COL1A2, CCN2, ITGB6, HPRT1, MMP7, ACTA2, SNAI1, SERPINE1, MMP2, GUSB, COL3A1, COL1A1, TIMP1
